Gene lists read by software from the paper's tables and supplementary files (Rummagene). Names were converted to human gene symbols, whatever the organism studied; row order is not kept.

Genes (12): CX3CR1, IFNB1, STAT3, IFNG, IL1B, IFNAR1, TNFSF10, IL1A, GFAP, IFNAR2, TNF, TLR4
Column: main.nxml-Table_1-Primer

Paper: PMC12799517
